Paper: PMC7928502
Gene lists read by software from the paper's tables and supplementary files (Rummagene). Names were converted to human gene symbols, whatever the organism studied; row order is not kept.

Column: pcbi.1007784.s010.docx-0-Gene; pcbi.1007784.s009.docx-0-Gene; pcbi.1007784.s011.docx-0-Gene
Caption: expected, all six genes already had rare variants, likely benign, in the unmodified cohorts (**S2**)  Number of variants in six BRCA risk genes in the 1000GP cohort before introduction of risk variants from ClinVar and HGMD (counting only rare coding or splicing variants with CADD > 10).(DOCX)  Click here for additional data file
Genes (6): CHEK2, BRCA1, BRIP1, BRCA2, BARD1, PALB2

Column: pcbi.1007784.s015.docx-0-Gene
Caption: Text for details. BATI identified 12 candidates that passed the significance threshold of 10−4 (**S7 Table**)  Significant risk genes for CLL detected by BATI, with support of up to 5 other RVAS tests.Likely false positive gene associations labelled by ABB have been removed.(DOCX)  Click here for additional data file
Genes (17): DOCK1, FSTL5, TOMM70, COPS7A, HERC6, SIRPB2, VXN, CASR, C1QTNF7, BCAS1, LAMP2, SERAC1, ADCY2, MAP4K2, ECEL1, SLC6A18, EHMT2
